Paper: PMC12178778
Gene lists read by software from the paper's tables and supplementary files (Rummagene). Names were converted to human gene symbols, whatever the organism studied; row order is not kept.

Column: JOPH2025-7014745.nxml-Table_1-Gene_name
Genes (9): ABCA4 CEP290 CRB1 EYS GUCY2D PDE6B RHO RPGR USH2A
